Paper: PMC11940445
Gene lists read by software from the paper's tables and supplementary files (Rummagene). Names were converted to human gene symbols, whatever the organism studied; row order is not kept.

Column: biomedicines-13-00654.nxml-Table_1-Gene
Genes (37): ABCC9 CACNA2D4 CACNB2 CAV1 GATA4 GATA5 GATA6 GJA1 GREM2 HCN4 JPH2 KCNA5 KCND3 KCNE1 KCNE2 KCNE3 KCNE5 KCNH2 KCNJ2 KCNJ5 KCNJ8 KCNQ1 LMNA MYH6 NKX2-5 NKX2-6 NPPA NUP155 RYR2 SCN10A SCN1B SCN2B SCN3B SCN4B SCN5A SYNE2 ZFHX3

Column: biomedicines-13-00654.nxml-Table_2-Nearest_Gene_s_or_eGene_1
Genes (29): AOPEP ARMH3 ATXN1 CAV1 CDK6 CDKN1A COG5 CREB5 DGKB FBXO32 GOPC KCNH2 KCNN2 KDM1B LHX3 LRMDA NEBL NEURL1 NKX2-5 PSMB7 PTK2 RBM20 SH3PXD2A SLC35F1 SLIT3 SYNPO2L UST XPO7 ZNF462

Column: biomedicines-13-00654.nxml-Table_2-Nearest_Gene_s_or_eGene_2
Genes (25): AKAP6 BEST3 CUL4A CUX2 CYTH1 DNAH10 DPF3 GOSR2 KCNJ5 MAPT MEX3C MYH7 MYO18B MYOCD MYZAP NACA NAV2 PKP2 SMAD7 SYNE2 TBX5 TUBA8 USP3 ZFHX3 ZPBP2
